Gene lists read by software from the paper's tables and supplementary files (Rummagene). Names were converted to human gene symbols, whatever the organism studied; row order is not kept.

Genes (7): DDIT3, HERPUD1, EDEM1, ERO1A, ATF4, GAPDH, HSPA5
Column: iijf-68-455.nxml--Gene
Caption: change between groups was calculated using 2−ΔΔCt method. Gene-specific primer sequences are listed in **Table 3**  Rt-qPCR primers sequencessXBP1EDEM1ATF4ERO1LDnajc3CHOPPdia4GRP78HERPGAPDH

Paper: PMC5399811
